Paper: PMC5242385
Gene lists read by software from the paper's tables and supplementary files (Rummagene). Names were converted to human gene symbols, whatever the organism studied; row order is not kept.

Column: v1.xml-Table_2-Gene_name_rat
Genes (6): OPRM1, PDYN, PENK, PNOC, POMC, RPL27
